Gene lists read by software from the paper's tables and supplementary files (Rummagene). Names were converted to human gene symbols, whatever the organism studied; row order is not kept.

Genes (15): AKAP9, BCL2L11, CASP10, CASP8, CEBPB, COL1A2, CXCL8, EFEMP2, FGFR2, FOXP1, HIVEP3, IL6, LSP1, MRTFA, PDCD6
Column: v1.xml-Table_1-Gene_Symbol

Paper: PMC5990047
